Source: Rummagene, which extracts columns of genes from supplementary tables. Genes are given as human symbols even where the study used another organism, and not in the table's order.

Genes (13): RPS21 RPS26 RPS23 RPS16 RPS27 RPS13 RPS28 RPS29 RPS18 RPS20 RPS25 RPS17 RPS19
Column: RA-015-D4RA07163H-s001.pdf-0-S3

Paper: PMC11791621
